Paper: PMC7507365
Gene lists read by software from the paper's tables and supplementary files (Rummagene). Names were converted to human gene symbols, whatever the organism studied; row order is not kept.

Column: MGG3-8-e1376-s001.docx-0-Gene
Caption: the panels. The list of targeted genes in the panels is provided in Table **S1**  Supplementary Material  Click here for additional data file
Genes (76): CHRNA2, NDUFA1, ZEB2, NDE1, SCN3A, SLC25A22, PRRT2, CACNA1H, DEPDC5, SLC19A3, ARHGEF9, CACNA1A, CHRM3, ALDH7A1, GRIK1, JRK, SLC2A1, ARX, GATM, SCN1A, CACNB4, LIAS, GPHN, CACNA2D2, ST3GAL3, PCDH19, FOXG1, POLG, CHD2, HCN1, GABRG2, GRIN2B, DOCK7, GNAO1, CHRNB2, GAMT, SZT2, GABRB3, CHRNA7, SYN1, KCNQ2, KCNQ3, SCN9A, CPA6, SCN2A, PNKP, STXBP1, ME2, PLCB1, TBC1D24, SRPX2, GRM4, KCNJ10, SCN1B, ABAT, KCNT1, FOLR1, CACNA1G, GRIN2A, KCNMA1, GOSR2, CDKL5, LGI4, PNPO, CLCN2, EFHC2, SPTAN1, EFHC1, LGI1, SCN8A, MECP2, BRD2, NECAP1, GABRA1, CHRNB3, GABRD

Column: MGG3-8-e1376-s001.docx-1-Variant
Caption: the panels. The list of targeted genes in the panels is provided in Table **S1**  Supplementary Material  Click here for additional data file
Genes (15): SCN8A, SCN1B, ARX, KCNT1, SCN9A, PCDH19, KCNQ3, PRRT2, SCN2A, KCNQ2, GRIN2B, GABRA1, SCN1A, GRIN2A, GABRB3
